Paper: PMC12736020
Source: Rummagene, which extracts columns of genes from supplementary tables. Genes are given as human symbols even where the study used another organism, and not in the table's order.

Column: pharmaceuticals-18-01859.nxml-Table_3-Sirtuin_Isoform
Genes (5): SIRT1, SIRT2, SIRT3, SIRT5, SIRT6
